Paper: PMC8799288
Gene lists read by software from the paper's tables and supplementary files (Rummagene). Names were converted to human gene symbols, whatever the organism studied; row order is not kept.

Column: tcr-09-03-1867.nxml--Types_of_HCC
Caption: was upregulated in HCC tissues compared with normal liver tissues (P=6.59E-42; fold change =1.802) (**Table 1**)  Differences in transcription levels of chaperonin containing TCP1 subunits in hepatocellular carcinoma tissues and normal liver tissues (ONCOMINE database)CCT1HCC vs. normalCCT2CCT3CCT4CCT5CCT6ACCT7CCT8
Genes (9): CCT2 CCT3 CCT4 CCT5 CCT6A CCT7 CCT8 HYCC1 TCP1
